Paper: PMC12136037
Gene lists read by software from the paper's tables and supplementary files (Rummagene). Names were converted to human gene symbols, whatever the organism studied; row order is not kept.

Column: sciadv.adt2050_sm.pdf-3-Target_Tracer
Genes (12): KRT9, TTK, SLK, CDKL1, KRT10, STK10, MAPK9, CLK1, KRT4, STK17B, MAPK10, DDR2
